Paper: PMC10996381
Source: Rummagene, which extracts columns of genes from supplementary tables. Genes are given as human symbols even where the study used another organism, and not in the table's order.

Column: IID3-12-e1231-s002.xlsx-Sheet1-Gene_name
Genes (15): TLN1, PRDX1, LRPPRC, NUBPL, SLC7A11, NDUFA11, NDUFS1, OXSM, RPN1, FLNB, FLNA, NCKAP1, GYS1, MYH9, ACTB

Column: IID3-12-e1231-s003.docx-0-Gene
Genes (23): CCDC71, FLNB, ACTR6, TLN1, HM13, NEK7, CAV2, NDUFS1, LRPPRC, RPN1, PDAP1, SLC7A11, NDUFA11, SLC25A39, DOHH, NCKAP1, NUBPL, FLNA, PRDX1, GYS1, MYH9, OXSM, FBXO8
